Paper: PMC4417110
Source: Rummagene, which extracts columns of genes from supplementary tables. Genes are given as human symbols even where the study used another organism, and not in the table's order.

Column: supp_gr.183301.114_Supplemental_Information.docx-0-Locus
Caption: Supplemental Material
Genes (11): COMMD1 DLK1 IGF2 IGF2R INPP5F KCNQ1 L3MBTL1 NAP1L5 PEG3 PLAGL1 SNRPN

Column: supp_gr.183301.114_Supplemental_Information.docx-0-Gene
Caption: Supplemental Material
Genes (28): ATP10A CDKN1C COMMD1 DIO3 DLK1 GDAP1L1 IGF2 IGF2R INS KCNQ1 L3MBTL1 MAGEL2 MKRN3 NAP1L5 NDN PEG3 PLAGL1 SGK2 SLC22A1 SLC22A2 SLC22A3 SLC67A1 SNRPN UBE3A USP29 ZIM2 ZIM3 ZNF264

Column: supp_gr.183301.114_Supplemental_Information.docx-1-Gene; supp_gr.183301.114_Supplemental_Information.docx-4-Gene
Caption: Supplemental Material
Genes (6): DLK1 IGF2 IGF2R KCNQ1 PEG3 PLAGL1

Column: supp_gr.183301.114_Supplemental_Information.docx-2-
Caption: Supplemental Material
Genes (7): DLK1 IGF2R KCNQ1 L3MBTL1 PEG3 PLAGL1 SNRPN

Column: supp_gr.183301.114_Supplemental_Information.docx-5-Gene
Caption: Supplemental Material
Genes (28): ATP10A CDKN1C DIO3 DLK1 GDAP1L1 IGF2 IGF2R INS KCNQ1 L3MBTL1 MAGEL2 MKRN3 NAP1L5 NDN PEG3 PLAGL1 RASGRF1 SGK2 SLC22A1 SLC22A2 SLC22A3 SLC67A1 SNRPN UBE3A USP29 ZIM2 ZIM3 ZNF264

Column: supp_gr.183301.114_Supplemental_Information.docx-6-Gene
Caption: Supplemental Material
Genes (29): ATP10A CDKN1C COMMD1 DIO3 DLK1 GDAP1L1 IGF2 IGF2R INPP5F INS KCNQ1 L3MBTL1 MAGEL2 MKRN3 NAP1L5 NDN PEG3 PLAGL1 SGK2 SLC22A1 SLC22A2 SLC22A3 SLC67A1 SNRPN UBE3A USP29 ZIM2 ZIM3 ZNF264
